Gene lists read by software from the paper's tables and supplementary files (Rummagene). Names were converted to human gene symbols, whatever the organism studied; row order is not kept.

Genes (9): AXL, CSF1R, CXCL12, CXCR4, EFNB2, FGFR1, JAG1, NRP1, TGFB1
Column: Supplemental_Tables.xlsx-Suppl_Table4-Unnamed_1
Caption: details regarding the characteristics of these methods and the prior databases are presented in **Supplemental Tables S1 and S2**

Paper: PMC10691505
